Paper: PMC10776117
Gene lists read by software from the paper's tables and supplementary files (Rummagene). Names were converted to human gene symbols, whatever the organism studied; row order is not kept.

Column: ACEL-23-e13916-s001.xlsx-Table_S7-Unnamed_6
Caption: of 110,157 somatic single‐base substitution (SSBS) mutations were identified in the 124 individuals (Table **S1**)  Tables S1–S7  Click here for additional data file
Genes (5): ASXL1, DNMT3A, GNB1, SF3B1, TET2
